Paper: PMC11393546
Source: Rummagene, which extracts columns of genes from supplementary tables. Genes are given as human symbols even where the study used another organism, and not in the table's order.

Column: ccr-24-1023_source_data_1_suppsd1.xlsx-Figure3-Unnamed_1
Genes (601): ABI1 ABL1 ABL2 ACSL6 ACTA2 ACVR1 ACVR2A ACVRL1 AFDN AFF1 AFF3 AFF4 AKAP9 AKT1 AKT2 ALK AMER1 ANK1 APC APOB AR ARAF ARHGAP26 ARHGEF10 ARHGEF10L ARHGEF12 ARID1A ARID1B ARID2 ARNT ASPSCR1 ASXL1 ASXL2 ATIC ATM ATP2B3 ATP7B ATR ATRX AXIN1 AXIN2 BAP1 BARD1 BAX BAZ1A BCL10 BCL11A BCL11B BCL2L12 BCL3 BCL6 BCL7A BCL9 BCL9L BCLAF1 BCOR BCORL1 BCR BIRC6 BLM BMP5 BMPR1A BRAF BRCA1 BRCA2 BRD3 BRD4 BRIP1 BTD BUB1B CACNA1D CACNA1S CAMTA1 CANT1 CARD11 CASP3 CASP8 CASP9 CASQ2 CBFA2T3 CBFB CBL CBLB CBLC CCDC6 CCNB1IP1 CCND1 CCND2 CCND3 CCNE1 CCR7 CD209 CD274 CD74 CD79B CDC73 CDH1 CDH10 CDH11 CDH17 CDK12 CDKN2A CDKN2C CDX2 CEBPA CEP89 CHCHD7 CHD2 CHD4 CHEK2 CIC CIITA CLTCL1 CNBD1 CNOT3 CNTNAP2 CNTRL COL1A1 COL2A1 COL3A1 CPEB3 CREB3L2 CREBBP CRLF2 CRNKL1 CRTC3 CSF1R CSF3R CSMD3 CTNNA2 CTNNB1 CTNND1 CTNND2 CUX1 CYP2C8 CYSLTR2 DAXX DCAF12L2 DCC DCTN1 DDB2 DDR2 DDX10 DDX3X DDX5 DDX6 DEK DGCR8 DICER1 DNAJB1 DNM2 DNMT3A DROSHA DSC2 DSG2 DSP EBF1 ECT2L EGFR EIF1AX EIF3E EIF4A2 ELF3 ELF4 ELK4 ELN EML4 ENG EP300 EPAS1 EPHA3 EPHA7 EPS15 ERBB2 ERBB3 ERBB4 ERC1 ERCC2 ERCC5 ERG ESR1 ETNK1 ETV1 ETV4 ETV5 ETV6 EWSR1 EXT1 EXT2 EZH2 EZR FAM131B FAM135B FAM47C FANCA FANCC FANCD2 FANCE FANCG FAS FAT1 FAT3 FAT4 FBLN2 FBN1 FBXO11 FBXW7 FCGR2B FCRL4 FES FGFR1 FGFR2 FGFR3 FGFR4 FH FHIT FKBP9 FLCN FLI1 FLNA FLNC FLT3 FLT4 FNBP1 FOXA1 FOXL2 FOXO1 FOXO4 FOXP1 FOXR1 FUBP1 FUS GAA GAS7 GATA1 GATA2 GATA3 GLI1 GMPS GNA11 GNAQ GNAS GOLGA5 GPC5 GPHN GRIN2A GRM3 HERPUD1 HEY1 HFE HIF1A HIP1 HLA-A HMGA1 HNF1A HNRNPA2B1 HOOK3 HOXA13 HOXC11 HSP90AA1 HSP90AB1 IDH1 IDH2 IGF2BP2 IKBKB IKZF1 IL21R IL6ST IRF4 IRS4 ISX ITGAV ITK JAK1 JAK3 JAZF1 JUN KAT6A KAT6B KAT7 KCNH2 KCNJ5 KCNQ1 KDM5A KDM5C KDM6A KDR KDSR KEAP1 KIAA1549 KIT KLF6 KLK2 KMT2A KMT2C KMT2D KNL1 KNSTRN KTN1 LASP1 LATS1 LATS2 LCP1 LDLR LEF1 LEPROTL1 LIFR LMNA LMO1 LMO2 LPP LRIG3 LRP1B LSM14A LZTR1 MACC1 MAF MAFB MAML2 MAP2K1 MAP2K2 MAP2K4 MAP3K13 MAPK1 MAX MB21D2 MDM2 MDM4 MECOM MED12 MEN1 MGMT MITF MLF1 MLH1 MLLT1 MLLT10 MLLT6 MN1 MNX1 MPL MRTFA MSH2 MSH6 MSI2 MSN MTOR MUC16 MUC4 MUTYH MYB MYC MYH11 MYH7 MYH9 MYL3 MYO5A N4BP2 NAB2 NACA NBEA NBN NCKIPSD NCOA1 NCOA2 NCOA4 NCOR1 NCOR2 NDRG1 NF1 NF2 NFATC2 NFIB NIN NKX2-1 NONO NOTCH1 NOTCH2 NPM1 NR4A3 NRG1 NSD1 NSD2 NSD3 NT5C2 NTRK1 NTRK3 NUMA1 NUP214 NUP98 NUTM1 NUTM2D OLIG2 OTC P2RY8 PABPC1 PAFAH1B2 PALB2 PATZ1 PAX3 PAX5 PAX7 PAX8 PBRM1 PBX1 PCM1 PCSK9 PDCD1LG2 PDE4DIP PDGFB PDGFRA PDGFRB PER1 PHF6 PICALM PIK3CA PIK3CB PIK3R1 PIM1 PKP2 PLAG1 PLCG1 PML PMS2 POLD1 POLE POLG POLQ POT1 POU2AF1 POU5F1 PPARG PPFIBP1 PPM1D PPP2R1A PPP6C PRCC PRDM1 PRDM16 PRDM2 PREX2 PRF1 PRKACA PRKAR1A PRKCB PRPF40B PRRX1 PSIP1 PTCH1 PTEN PTK6 PTPN11 PTPN13 PTPN6 PTPRB PTPRD PTPRK PTPRT PWWP2A QKI RABEP1 RAD17 RAD21 RAD51B RAF1 RALGDS RANBP2 RARA RB1 RBM10 RBM15 RECQL4 RET RGPD3 RGS7 RMI2 RNF213 RNF43 ROBO2 ROS1 RPL10 RPN1 RSPO2 RUNX1 RYR1 RYR2 S100A7 SALL4 SCN5A SDC4 SDHA SDHB SET SETBP1 SETD1B SETD2 SETDB1 SFPQ SFRP4 SGK1 SH2B3 SH3GL1 SHTN1 SIRPA SKI SLC34A2 SLC45A3 SMAD2 SMAD3 SMARCA4 SMARCB1 SMARCD1 SMC1A SMO SND1 SNX29 SOX2 SPECC1 SPEN SPOP SRC SRGAP3 SRSF2 SS18 SS18L1 SSX1 STAG1 STAG2 STAT3 STAT5B STAT6 STIL STK11 STRN SUFU SYK TAF15 TAL1 TBX3 TCEA1 TCF12 TCF3 TCF7L2 TCL1A TEC TENT5C TERT TET1 TFE3 TFEB TFPT TFRC TGFBR1 TGFBR2 TLX1 TMEM127 TMEM43 TMPRSS2 TNC TNFRSF14 TNFRSF17 TNNI3 TNNT2 TOP1 TP53 TP63 TPM1 TPM3 TPR TRAF7 TRDN TRIM24 TRIP11 TRRAP TSC1 TSC2 TSHR TTN UBR5 USP6 USP8 VAV1 VTI1A WAS WNK2 WRN WT1 WWTR1 XPC XPO1 YWHAE ZBTB16 ZCCHC8 ZFHX3 ZMYM2 ZMYM3 ZNF331 ZNF429 ZNF479 ZNF521 ZNRF3
